Paper: PMC13621821
Source: Rummagene, which extracts columns of genes from supplementary tables. Genes are given as human symbols even where the study used another organism, and not in the table's order.

Column: JIMR-2026-6436047-s001.docx-1-Biomarker
Genes (6): IL10 IL17A IL2 IL4 IL6 IL7

Column: JIMR-2026-6436047-s001.docx-7-Biomarker
Genes (8): CD14 CD163 CD274 IL18 IL6R TNFRSF1A TNFRSF1B TSLP

Column: JIMR-2026-6436047-s001.docx-8-Biomarker
Genes (7): GFAP MBP NEFL S100A8 S100A9 S100B UCHL1
